Paper: PMC12328896
Gene lists read by software from the paper's tables and supplementary files (Rummagene). Names were converted to human gene symbols, whatever the organism studied; row order is not kept.

Column: main.nxml-Table_1-Nearest_gene; main.nxml-Table_1-PoPS_gene
Genes (41): ABCG5, AKAP13, ARHGAP15, ATP8A1, AUTS2, C12orf75, CACNB2, CBLN4, CDH20, CDK6, CDKN1A, DACH1, EBF2, EDNRA, FAM135B, FBLN5, FGF5, ITGA6, ITGB5, JAG1, JARID2, KTN1, LIPG, MAP2K2, MECOM, MMP16, MYC, NFIB, NRGN, PCDH18, PDE3A, PDHA2, PITX2, PTCH1, SH3PXD2A, SLITRK1, SPATA31D1, TBX3, TGFB2, TPST1, ZFHX3

Column: main.nxml-Table_3-Genes; mmc5.xlsx-Sheet1-Table_S4_MR_SMR_Colocalization_result; mmc5.xlsx-Sheet1-Unnamed_1; mmc5.xlsx-Sheet1-Unnamed_11
Genes (7): C15orf40, CPNE1, ERAP2, HSD17B12, LYRM9, SFXN4, SNX32

Column: mmc2.xlsx-gwas_novel_gene_pops_nearest_8-Unnamed_3
Genes (108): ABO, ABRACL, ADAMTS9, AK5, ANK3, ANKRD33, ATP2B1, CALCRL, CASZ1, CD93, CDKN2B, CENPN, CENPQ, CEP192, CLDN25, CMC1, COG2, COL4A1, CYRIA, DENND5A, DHFR, DOCK5, DSC3, DYRK1A, EFL1, EML6, ERRFI1, EVX1, F11, FGA, FOXF2, FRAS1, FURIN, GAS6, GLRX, GOSR2, GRIK3, GRK5, GYG1, H2BC4, HDAC9, HOXC5, HSBP1, HSD17B12, HTR4, HTRA1, IFIT2, KCNJ13, KCNK3, KNG1, LBHD2, LPA, LRCH1, LRRC4B, LSP1, METTL4, MMP12, MMP24OS, MON1A, MYRFL, NME7, NMS, NOS3, NUDT6, PARVA, PIK3CG, PLSCR5, PMF1, PPFIA4, PRDM16, PRPF8, PTK2, RAB38, RAI1, RAP1A, RASIP1, RGS18, RIPOR2, RNF43, SALL3, SFTPA1, SGO1, SH2B3, SLC27A6, SLC39A13, SLC44A2, SOX14, SP2, ST7L, TAP1, TMCO5A, TMEM106B, TOP1, TPGS2, USP22, USP34, USP38, VPS36, VTA1, WDR1, WDR12, ZCCHC10, ZCCHC14, ZFP90, ZMYND8, ZNF37A, ZNF474, ZZEF1

Column: mmc2.xlsx-gwas_novel_gene_pops_nearest_8-Unnamed_4
Genes (107): ACVR1B, ADAMTS9, ADRB2, AFF3, AGO2, AGT, ANXA3, ATP9B, ATXN2, BAX, BMPR2, C1orf162, CDKN2A, CITED2, CLDN18, CMIP, COL11A2, COL4A2, DSC1, DUSP6, DYNC2H1, EBF2, EXT2, FAS, FBN2, FES, FGB, FHOD3, FMOD, FOXC1, FRS2, GAB1, GDF5, GFI1B, GIMAP5, GMNN, GNAI2, GRM5, HOXA10, IGF2, IL2, IL4, INPP5D, ITGB3, KAT2B, KCNJ6, LCP1, LDLR, LMNA, LOX, MAP2K3, MEX3B, MPO, MTOR, NCOA3, NEXN, NFE2, NMBR, NR1H2, OSGIN1, P2RX1, PCDH8, PLCG1, PLG, PLOD2, PREB, PRKAR2B, PTPN2, RASA3, RBMS3, RCOR1, REL, RFESD, RGS1, RGS10, RHAG, RHOC, RPA1, SCIN, SELP, SERINC5, SKAP1, SLC16A9, SLC17A3, SLC2A9, SLC7A5, SLC7A6, SMCHD1, SMIM1, SPI1, SPRED1, SPTBN1, SREBF1, ST6GAL1, SWAP70, TACC2, TEAD1, TFPI, THBD, TLR3, TNFRSF9, TWIST1, WWTR1, ZBTB16, ZC3H12A, ZMIZ1, ZNF25

Column: mmc4.xlsx-cis-pQTL-Protein_UniProt; mmc4.xlsx-cis-pQTL-Gene_Name; mmc4.xlsx-Anterior_cingulate_cis-eQTL-Gene_Name; mmc4.xlsx-Cortex_cis-eQTL-Gene_Name; mmc4.xlsx-Frontal_cortex_cis-eQTL-Gene_Name; and 10 more
Genes (52): ACOT1, ACP6, ADHFE1, ALDH16A1, AMACR, ANXA5, APIP, BPHL, C15orf40, CAMLG, CPNE1, CRYZ, CWF19L1, D2HGDH, DECR2, ERAP2, FN3KRP, FTSJ3, GMPPB, GSTM3, GSTM5, GSTT2B, HAGH, HSD17B12, ITPA, L3HYPDH, LYRM9, MAN2C1, MGMT, MRI1, MTRF1L, NME1, NMRAL1, NTPCR, NUDT2, PITRM1, PPIL3, PTGR2, QRSL1, RPA2, RWDD2B, SFXN4, SHPK, SNX19, SNX32, SPATA20, SRR, SURF1, THNSL2, TRMT61B, WARS2, WDSUB1

Column: mmc6.pdf-3-ABCG5; mmc6.pdf-3-ABCG5_1
Genes (33): AKAP13, ARHGAP15, ATP8A1, AUTS2, C12orf75, CACNB2, CBLN4, CDH20, CDKN1A, DACH1, EBF2, EDNRA, FAM135B, FBLN5, ITGA6, ITGB5, JAG1, JARID2, KTN1, LIPG, MAP2K2, MECOM, MMP16, MYC, NFIB, NRGN, PCDH18, PDHA2, PTCH1, SLITRK1, SPATA31D1, TBX3, TGFB2

Column: mmc6.pdf-4-Nearest_gene
Genes (7): CDK6, FGF5, PDE3A, PITX2, SH3PXD2A, TPST1, ZFHX3
